Gene lists read by software from the paper's tables and supplementary files (Rummagene). Names were converted to human gene symbols, whatever the organism studied; row order is not kept.

Genes (1878): PRSS56, FGF11, CNGA3, KLHL13, PPP1R27, LGI4, ATP1A2, CATSPERG, GSG1L, SPATA6, SYT17, PGA3, LIN28A, CELA3A, CSHL1, OR1A1, KNCN, SLCO2B1, LASP1NB, GJA1, TBXAS1, H2AC14, TP73, SCG3, TMEM95, GUCY1A2, FNDC5, CATSPERB, KANK2, QTMAN, CEP55, TLN2, APOE, AZGP1, SLC25A47, ST8SIA5, MTUS2, OOEP, SLC22A25, POU3F1, TNFRSF19, H1-6, RET, SCN3B, STOML3, AVPR1B, SLC40A1, NFASC, TNFRSF13C, FGF6, ARHGEF39, RGS5, CADM2, FMN2, VIPR2, ASRGL1, ACTA2, IQUB, CD244, LAMA5, ALPK3, FERMT3, KCNH7, RNASE13, GTPBP2, GLRA3, GIPC1, PSG4, INSM1, SPATA32, CAPN9, HHATL, OR52B6, USP17L5, PTGES3L, OPRL1, LDAF1, ZIC4, DRC12, PAPOLB, RIMBP3B, ATF5, SLC6A14, NELL2, PHKG1, ZNF391, CENPK, TMEM38A, TMEM178A, ZNF85, DPRX, DLG4, CAMKV, TPTE, NEB, H3C8, ASB17, H2AC16, NR2E1, LRRC20, GPR155, SLC30A3, NAA11, UNC5A, BEST2, SKP2, ZNF711, ITGB6, CLCN1, KLRC4-KLRK1, HEY2, CACNG8, S100A7A, OLIG2, CD72, BTNL2, POC1A, CKMT2, TMSB15A, CASZ1, TOX3, C22orf31, SMARCD3, ASIC5, MEGF10, COX7A1, ASZ1, CATSPERQ, CDH6, H3C7, ACRBP, MCM2, TIPE2, TSPAN33, GARIN5B, MYL7, PIWIL3, PXK, SLC17A8, MYO7A, CLDN11, BCL2L12, ANGPT4, NOTO, IQCF6, CHRNG, RNF186, HMMR, LY6G6F, ESR1, NRBP2, XKR7, CRYAA, TMEM63A, EPPK1, CLDN19, XCL1, TNFAIP8, HSPB2, KXD1, DLGAP5, CRYBB1, CD200R1, LGI1, SCN9A, SAPCD2, ZNF114, KCTD11, S100A14, LAMP5, FOXO1, NPY, RASGRF1, RPL17-C18orf32, CTXN2, PARP15, NKD1, C16orf96, FIGN, SMYD1, E2F2, SMPX, ZNF550, DOK7, F12, CAVIN2, SLC7A5, PRSS2, CCZ1B, GJD4, EGR4, GFPT2, P2RY1, NCAM1, BCL11B, FGD4, FCGBP, ECHDC2, LENEP, SYT16, AMZ1, SYDE1, MC5R, MYH8, TNNI3, RELN, BCHE, CIMIP5, OTOP3, NOXA1, IGFBP2, CCIN, CLEC4F, CAMSAP3, PGA4, KCNQ1, ARHGDIG, TUBA3D, GKAP1, TDRP, KIF24, PLS1, CRACR2B, TCEA3, MYH4, TSPAN15, NUTM1, DCP1B, MAP4K2, MATN2, CASS4, TMCC2, MSH5, ZNF671, STK32A, TRIML2, KIAA1210, TPCN1, COL28A1, USP17L1, TENM4, SSTR4, TSKS, PSMC3IP, ENHO, NICN1, MAGEC3, FREM2, USP17L29, ADORA3, KRT33B, GRIK2, CPA5, DPYS, RAB34, FTH1, CTRC, SRPK3, LY6G6C, TM7SF3, MND1, GLRA1, H3C14, SLC43A3, RLN2, ZNF844, SH3GLB2, RAB31, EFNA4, TTC24, H2BC9, ABCB5, MNS1, CCNG2, COL5A3, OR6Q1, RBBP8NL, ACSL6, TNNI1, LINGO4, CFAP52, DHH, CCDC70, KLHL30, PM20D1, AP2A2, MEF2B, CXXC4, UCP1, SLC2A4, MDGA2, SERINC2, C8G, KRT86, RNASE4, CBX2, A1BG, H2BC15, AQP3, CDC6, LFNG, CA7, DEPDC1B, ZDHHC8, TRAK1, ASPRV1, CPA1, BST1, CFAP251, DCST2, MAP6D1, PTPRR, PNRC1, USP35, KCNT1, CAV3, SYNPO2L, BCAN, RARA, DUSP26, KCNA3, SH2D3A, GXYLT2, SLC39A10, KLK8, SLC6A20, MAPKBP1, KIF20A, LCN8, ZNF280A, MB, DDX19B, TROAP, ANTXRL, KRT5, ELL2, POPDC1, TRIM71, LRRC63, CHST9, ZBTB20, ABAT, GRID2, TONSL, C11orf91, PAFAH2, OR51E2, ERBB4, GRM7, KREMEN2, VSTM2B, POU5F1B, TACR3, ALKAL1, SLC45A2, RASSF4, NEURL2, PLCH2, MPIG6B, LIG1, SLAMF6, ILDR2, METTL5, CXCL13, ZNF565, DAND5, KCNK16, CSAG3, SHOC1, SCEL, SLC38A11, CDC45, SLC1A6, LRRC2, KRTAP3-3, TNIP2, GNAT1, TRHDE, SIGLEC1, CCR4, TNNC1, ST6GALNAC2, CCDC83, PBXIP1, SOX21, PDIA2, SLC66A2, SP9, EFNB3, CTSB, C5orf34, ARHGAP4, RAET1E, GJA5, HRC, IL15, SBK2, UBE2E1, SGK2, KNTC1, TAS1R2, CHP2, ZBTB18, LRRC55, LCN9, AFAP1L2, DAGLA, FAM47E-STBD1, FBXO47, TMEM229B, HOXC8, KRT71, RAI2, WFDC10B, RYR3, SCN5A, F13B, MPZ, TBX1, ARHGAP30, ACAP3, IL36R, PRR21, KDM4E, TIGIT, TMEM202, SH2B3, MMP3, CEACAM16, FAM227A, GPR157, PROX1, WEE1, MYMK, GNA12, TNNT2, AGTRAP, PDK4, NUP210, CCDC150, FOXD3, FLOT2, CRIM1, GSTCD, CCDC15, TRIM72, CCDC197, RASEF, CES3, SPATA31C1, TBC1D22B, CHURC1, TMPRSS7, RUSF1, COLEC11, LMNB1, SPMIP4, CCNE1, RASGEF1C, PATE2, RTL8C, MYH13, XIRP2, TCF21, MXD3, CPSF4L, CELSR2, HAP1, C6orf141, GTSE1, SPX, KRT85, H3C2, FAM111A, EEF2, POU4F1, TCIRG1, WNT4, RNASEH2A, ZNF705D, BTBD17, TMC4, LIPI, STH, SNX18, MRPS24, METRN, STK17B, HTR3E, GOLGA6D, VWA2, RAB11FIP1, GREB1, TLE6, ENO3, KRT31, CELSR3, AK5, MCM4, ZNF705A, PPBP, SHCBP1, CT45A1, OR5K1, DISC1, ADAM21, KIF11, FLT3, WDFY2, C4B, ZGRF1, MOB3C, WDR38, EXOC6, METRNL, DPYSL5, COL20A1, OR4D10, MXD4, KCNJ11, AK2, LMAN1L, NDST4, CHAF1A, CKS2, TP53RK, IGLL1, TXNL4A, TRIM51, CENPI, UBE2QL1, PMP2, IL22RA2, SOHLH1, MYBPC1, H4C4, SPEM1, AGAP3, FBXW10, MPPED2, RNFT2, CASTOR2, C11orf68, KIF4A, PLEKHG2, ADRA2A, TRIM55, FAM181A, KRTAP5-9, INTU, TMEM272, MEIS1, TOM1L1, LDB3, H3C15, PDE6G, HMGB2, SOX3, MRPL44, CPEB3, PLEKHB1, CXCR4, PSEN2, ADAM20, ELF4, SLN, BRINP1, SPHK2, CCDC198, RAD51, PACSIN1, MSC, FLI1, RNF222, CLSPN, AKAP6, GP5, SLC35F1, ARF3, H2BC26, KREMEN1, GPR12, ZSWIM4, ERBB3, ESRRG, SEMA5B, FBP2, CYP26C1, CENPF, SGO1, GOLT1A, GINS1, SLC51B, CACNA1I, ZPR1, OIP5, STOX1, FSD1, TIPE3, RFX4, ALDH1B1, MYF6, TMEM54, PNPLA7, ACTG2, RYR2, OR52I2, PPARGC1A, ARX, PRR18, MMD2, DNMT3B, KCNJ3, NGFR, ASB2, CT45A6, SLC25A31, REEP5, PTPRT, FOLH1, RPL11, SLC45A3, IGSF22, HOXB9, BSPRY, GRHL1, ADGRB3, SLC22A6, CHD7, MAPK15, ZNF138, PNLDC1, KIF19, GLTP, IFI44, TM4SF19, KLRF1, C20orf96, TAMALIN, SLC35F4, ORAI3, ELOVL3, TMEM184B, DAB1, ZNF556, FAM86B1, DGKB, PPP1R12B, ST14, CACNA2D2, EFHC1, DNAJB13, BCL7A, SLC41A2, RBM38, PLK4, RINL, LHX2, PPP1R9A, DMBX1, TRIM7, P2RX3, CLDN9, CDC42BPG, ADGRA1, VAT1, NMRK2, FCN3, LRRC14B, USP17L30, OR2S2, HOXB7, MRPS2, RASSF3, NKAIN3, APOF, CAMK1D, SPATA31A3, DOCK6, PITX2, RENBP, TMEM72, NET1, EDN3, NCAPG, H2BC3, MYH11, TRPV6, PCDHA6, GJC3, SYNPO2, TRAPPC9, CCDC158, OPRD1, C12orf42, HEYL, ANKRD30BL, MUSTN1, LRRTM2, DPEP3, H2AC13, CALHM4, BMP1, MYCBPAP, TMPRSS9, TC2N, ALDH3A1, LRRC30, ENKUR, TESMIN, INCENP, SHISA8, C17orf58, IL1R1, SOHLH2, FLRT1, TMEM215, KRT6B, PLXNA2, TNFAIP8L2-SCNM1, TRIM36, DGKH, CDK6, MAP3K10, CRYBG2, SLC5A8, BDKRB2, TPPP, TSGA10IP, P2RX7, LRRC52, MBP, LBX1, ATP6V0E2, TMED3, BCL6, WSCD1, MTTP, ZNF254, H2AC21, SPOCK2, CRYBB2, TMIGD2, TMEM238, EYA4, H1-8, VSTM2A, LRRC37A2, PHLDB3, RND2, COX7B2, NKAIN4, DLGAP4, FGF13, USP17L24, ARAP1, SLC24A2, CYP2J2, OR2B2, PRIMA1, MYF5, KRT80, AURKB, SULT1A1, LCNL1, KRT2, PAX7, NOVA2, CTAGE6, RASSF1, PGPEP1L, IZUMO1R, GARIN4, SCN1A, KIRREL3, PRIM1, KRT7, MIOX, ADAP2, H3C11, ABCA8, MYO16, SYT9, PLIN5, TRIM45, C1orf87, CHRND, CDY1, FANCD2, GRAMD1A, H2BC14, AARD, LRRTM4, SPAG8, CCT8L2, PYHIN1, NRTN, TANC1, IGFBPL1, AKR7A3, MISFA, AJUBA, LMF1, RAP1B, KCNC1, TMIE, TJP3, ASB12, AXL, KMT5C, LCN10, GABRA2, SPMIP11, EZH2, SH3KBP1, AVPI1, MUCL3, TRPM4, OR4D5, CADM3, GBP2, FA2H, CLCN5, GAS6, MINDY2, METTL21A, RTL9, NUDT14, MUC19, CCDC38, DDTL, L1CAM, MYBPHL, VSX1, CRISPLD1, SLC12A4, POU6F2, DRD3, FKBP11, GLT8D1, SCGB1A1, SP8, PPFIA3, SLC5A7, JSRP1, PECR, ASPA, OR2AP1, PDPN, TIFA, COX6A2, MAPT, LIX1, PHLDB2, BOLL, CCNG1, SLCO6A1, SP140, SPACA5B, SULT1E1, GAGE10, RAB17, FAM111B, KRTAP10-10, AP1M2, PAX2, PCLAF, ANKRD20A1, KCNMB1, TCIM, MYBL1, MAN1C1, IL12RB1, SNTG1, PTPRZ1, EPN3, TMEM132B, MRGPRD, FAM170B, ESYT3, RARRES2, CORO7, MYOZ2, KCNH8, EMCN, TK1, ST8SIA1, CXorf65, KIF15, CBX8, AOC1, ZNF595, ZNF367, BRCA1, FRMD5, KCNA10, DTNA, ABLIM3, OR1D4, TMEM233, OR3A1, TNFRSF10B, MLLT3, RRM2, DSN1, PPP2R3B, GOLGA6A, TJP2, CTNNA3, GPC2, GINS2, CCDC141, KANK3, TERB1, ANXA6, OR1L3, ZNF536, H4C14, ZNF831, NMUR2, MYOG, NANS, SPC24, NRARP, CKAP2, GOLGA8B, SPACDR, GABRD, CALHM3, KRT84, KANK4, PALM2AKAP2, ANLN, PPIC, SLC24A3, NPM3, PDE6B, TTN, CEACAM3, NRBF2, KRT9, BIRC3, NCAM2, ZPBP2, ARSL, GRINA, CDC14B, LGALS13, SPATA31C2, REG3G, KLF7, CSRP3, PRKCH, TMEM169, MUC21, KIFC1, STAC3, PPDPFL, HPR, UNC45B, FZD7, DYM, APOA1, AKR1C2, DVL1, RXRG, ARHGAP15, NEXN, SCN4A, MZB1, HSPB3, ARMC3, MAB21L1, ATG9B, ROR2, CDKN1C, RPA4, MAJIN, S100A7, GIMAP2, KLHL41, ADGRV1, VGLL2, OR13A1, EIF4H, CHEK1, COLEC12, CCDC169-SOHLH2, CARMIL1, CYP4Z1, MSGN1, SYTL2, LCK, SPAG11A, SAGE1, TTPA, H4C11, ZNF488, HOXA1, PNMA8A, GHRH, SH3PXD2B, C16orf82, FBXO6, FSBP, ROS1, CDC25A, TCF15, NOS1, ITGAM, ZIC1, SMIM43, DPPA4, ZWINT, NBEAL2, HACD4, ESCO2, PKD1L2, JPH2, EDDM3B, CLDN5, STX11, TMEM278, GSE1, ASB5, PTGIS, S100B, BUB1B, KLK5, RFLNB, CELA2B, UBE2C, SPAG16, CLYBL, IL13, OR13C8, BIRC5, KCNA6, OR2T12, MYH3, SH2D6, PRODH, RECQL4, NTRK3, CHRNB1, PGBD5, PPFIA4, RORC, CYP4X1, TGIF2, RYR1, TMPRSS5, ZNF492, NAT14, HDDC3, MYT1, KLK6, ALPK2, AGAP2, CADPS, MYO7B, PROP1, RAX2, SYT1, SOWAHA, TRIM49B, PRR32, KCNMB4, LGALS4, MCU, CUBN, PCDHA12, HJURP, OPN5, SLC6A1, DNAH5, ARL6IP1, GNMT, ABCC12, LMTK1, ZNF428, ACVR2B, IFI44L, GPR37L1, P4HA1, TAGLN, CENPW, GK2, TVP23A, PROSER2, APOA5, OPCML, MMP15, GRIK3, COBL, SOX2, KIF5A, SGSM3, ATP12A, USP17L26, HHIPL1, DNAJC28, TULP2, CIB3, AGBL1, TUBB3, IQCF5, METTL24, ELAVL3, DPP10, NRXN1, RGS7BP, MYL11, SESN3, KCNQ4, SIPA1, AKR1C1, KCNH1, VWA5B1, SLC9A3, CRTAP, CDY1B, TACC3, CDH19, HSF4, LOC728743, SOX15, ZNRF4, KCNC2, MCF2L, POU2AF2, TOP2A, GPHB5, TMOD4, KRTAP16-1, ORC1, EPAS1, OXER1, GALK1, LIMK1, SYN2, SLCO1B3, BNIPL, EBLN2, ATP2A1, SPMIP5, PGCKA1, CALCR, RTP3, LARP6, DUSP10, RASSF10, SPATA31A6, PRAP1, PIK3C2B, TUBB2A, PGM5, SYT15, FAM135B, SHD, PPP1R14A, LAD1, EPDR1, GJA4, CHRNA4, ZNF442, KRT39, GPR142, USP3, H2BC13, HES6, FBN3, SCTR, SLC15A3, ATP1A4, LMO4, ZNF705B, KRT83, CASQ2, DECR2, CETP, MKI67, FITM1, MCM10, CEP152, CDCA5, TLE4, CENPU, GBP7, DHFR, BCAS1, IQSEC2, OR51B6, TRPV3, PDE1C, TAF1L, GID4, H3C12, IL21R, KNL1, KIF2C, GINS4, RHPN2, TAS2R60, PLCH1, LY6G6D, RIMS4, FUT3, GNG7, FAM25G, AJM1, DLEU7, ITIH2, EMC9, VGLL3, TSKU, TCF19, ASPG, TSPAN12, RAB44, SPATA9, KCNK17, ATP1A3, CDCA3, CPNE9, APOD, USP17L28, NEK10, RIDA, CCL21, GSTA1, TPD52, GOLGA6B, RGR, BRIP1, FSTL3, GLS2, DBX1, TRIM32, MAD2L1, KCNF1, CXCR1, DGCR6, USP44, KRT40, CA3, HLA-DQB1, YPEL4, DYNC2I2, PKDREJ, ATP10B, TCP11L2, ABCG1, FAM163B, MYOT, SHC4, ST3GAL2, AURKA, H2BC18, AFG1L, CERKL, ACOT1, DTHD1, SUN3, CABP4, MYEF2, RTP2, LTB, IRF2BP2, TMEM178B, TIPE1, PDLIM3, CTTNBP2NL, OR13G1, FAM13A, OR51M1, STUM, MMRN1, ARHGAP33, MYCN, ANKFN1, NCAPH, MLIP, OTP, TSACC, OR1D5, PARM1, SLITRK2, PRRT4, RELA, MELK, SEMA4A, SOX10, GAGE2B, ARHGAP42, NR2F2, NAA60, PTPRM, PDZD4, CDC20, SLC22A31, TRIM62, RAPSN, SGO2, STIL, USP17L3, PLA2G3, RNF145, SMAD3, NHLRC4, ABCA3, TBC1D8, TEKT5, KHDC3L, FLNB, ARL15, CRYBB3, TEX13A, SEMA6C, FBXL22, PNLIPRP2, NUF2, GKN1, NPR2, ANKRD1, ARHGEF38, TRPV5, CRY2, FANCA, DNMT3L, CASP9, NEK2, UNC79, NR3C1, NARS2, LMOD3, INPP4A, RNF180, SHPK, MYH2, POPDC3, TLNRD1, SEMA6B, TBX6, ZNF620, ITGB4, CNR1, EGFLAM, EXO1, TCP11X2, TNNI2, KCNS3, NUDT4, RBP5, MYL5, GABRB3, CDCA2, ITGA7, APOBR, LCE1D, MAL, MCAM, UHRF1, TMEM131L, C11orf65, FBXL8, CNPY1, GPT, GRIA4, PMS2, BCAM, MACF1, ADAMTS14, ASMTL, OR8S1, CYP2B6, TMEM255A, CMTM5, SLC34A3, SPATA4, GABRR1, PKIA, PDE4B, DNPH1, C4B_2, RNASE8, TMEM191C, WIPF3, GPR17, PCDH7, AVPR2, PRC1, SMPDL3A, MPI, MYOZ1, CDH16, TMEM182, NEURL1B, CTSV, OLFML2B, CCDC9B, MMP17, PKP1, SMC4, DEFB103B, SGCA, RNF183, NAT16, HEY1, SCT, MYBL2, KRT78, RMND1, MAP3K19, NPC1L1, RALGPS2, PITX3, SYT10, POLQ, ARHGEF6, PHETA2, REC8, TRMT44, CFAP61, CCDC112, CHTF18, P2RX6, ECT2L, KCNN3, H2BC17, ADAMTS20, UBE2R2, UBQLNL, H3C6, SRL, CA5A, HOXB8, MRC2, TRPC5OS, TMT1B, MYOM3, MMP25, WEE2, IKBIP, ETV6, H2AC11, C1orf105, FHL2, POPDC2, FOXI2, KCNH4, ANXA13, SEMA6A, H4C5, GSTO1, RGS11, ABCC8, GNAI1, TNNC2, C10orf62, SORBS1, H4C15, EME1, OR10AD1, NEIL3, DNAJC4, NPPC, CSNK1A1L, MGAM, WFIKKN1, E2F7, RUMY2, APAF1, NBL1, ADAM23, FANCI, PMEPA1, ESRP1, ST3GAL1, CACNA1D, SMKR1, FNBP1, HKDC1, MYO18B, FCER2, KRTAP5-2, UGT2B7, MAP3K1, TCF7L2, GFRA3, TNFRSF25, ALDH5A1, LYPLAL1, KCNB1, NGB, TMCC3, OR51Q1, PGLYRP2, TRDN, PRAMEF10, RTP1, FXYD1, RBM24, MAEL, WDR87, MEGF9, CDKN2C, EFCAB5, HOXB3, GLRB, NOTCH3, PLK1, PDCL2, PEAK3, DERL3, ACTL8, BNC1, PPP1R1C, ASCL4, TCHH, FRMPD1, ERVV-2, HOXB6, B4GALT1, H4C2, OR6M1, DMPK, RTN2, DEPDC7, ANO2, TMEM176B, SYT11, ZNF625, NUSAP1, BCL9L, CD300C, CCDC60, ZNF106, NYAP2, LSP1, SULT2B1, FGFR4, HIGD1B, AKR1B15, CARNS1, CACNG6, FHL1, RGS19, TNIK, CCNP, PCOLCE, ANO4, ARID3B, NCOR2, COL21A1, CACNG1, DRD2, LGALS14, CELA2A, KIF22, SSH2, CENPH, PPA1, AR, TINCR, ZSCAN10, PPP1R3A, SMN2, MCRIP2, SPAG4, MYOD1, ESPN, TFAP2B, DTX4, DEGS2, COX4I2, VASH2, CDHR5, RPL34, H3C3, CHL1, MYH7, NFATC4, CCNA2, SELPLG, ABHD17C, ARHGAP19, OTOG, UBQLN3, FOXM1, ADGRB2, PADI6, TLDC2, MUC4, ARID3C, SLC28A1, NKAIN2, MCCD1, HAAO, C21orf58, ADGRB1, TMEM170B, DUOXA2, RCAN1, CDH15, P2RX2, DAG1, ASB1, ALPG, ZDHHC22, DSC2, CNTNAP5, OTOP1, DCST1, OR6T1, CRYBA4, TEKT3, NHLH1, RHBG, FAM217A, ATOH7, LRIT1, CKM, HIVEP2, DMD, GDI2, CST9L, HOXB5, CDH4, DOCK9, PAG1, SUSD6, SLF2, ZNF215, MYL4, C2orf78, CACNA1B, KLHL40, ITIH4, CDK9, SLC5A5, DES, MUC7, ADM5, KLHL33, USP17L20, AQP12B, KCNJ16, MYH1, ACHE, ADA2, RLN1, KRT82, HMX2, KRT77, BAGE, A3GALT2, CHMP4B, CAGE1, EPS8L1, CNIH2, PSRC1, TSTD1, TCF4, AMH, TFRC, CEND1, TMOD2, TMEM184A, GAMT, IDH2, MAMSTR, LRRIQ3, H2AC15, GCM1, ZAP70, MTCL3, PCP4L1, ITGA8, THRSP, HROB, FAM181B, CCNB3, TTK, MYO1A, CEL, C1QTNF3, TM6SF2, SLC7A7, CCNI2, ACTC1, PILRA, PRKAG3, NES, TSPAN16, ARPP21, RNASEL, TRPM3, ART3, OMP, TTLL13, DDAH2, YPEL1, C10orf90, DIAPH3, ATP1B4, PKMYT1, C19orf67, SIRT2, SHTN1, LRRC7, KCNE5, ZNF134, SORCS1, E2F8, B3GNT4, MRLN, SRRM3, OPHN1, ECT2, CRX, SLC7A14, ASB4, CAPN3, PRSS3, PRKN, KDELR1, PDLIM1, GPRIN3, CAPN5, ERI2, KSR2, SCN3A, MARCO, H1-3, XKR4, HAUS5, MICAL1, NPHP4, CD99, GABRE, FAM153A, CGN, IRGC, NECAP2, RNF151, NLRP14, WDR64, CCER2, MUSK, OR8D1, TNNT1, CR2, LRRC36, USP18, FHL5, TNFRSF17, SOFU1, NKX2-8, TET2, TSHR, CACNG5, FUT6, PTGES2, PCBP4, PPP3R2, TTC8, APOL5, CSTB, TRIM67, MSTN, RPS3, USP17L27, NUDT18, RPE65, GATM, PLXNB3, CDK1, KIAA0408, RAB41, PRR11, STON2, CT45A3, ZNF610, CDCA7L, LRATD1, SEC14L5, USP17L22, MYCL, CDCA8, TLCD3B, ADAMTS16, MIA2, TICRR, IGSF23, H4C6, PRSS1, KIFC2, SVBP, NEUROD4, OLFML2A, ZBTB12, ZNF577, ACCSL, CATSPER4, CD274, SPIC, RBP1, HSPB9, FRMD3, RBFOX1, SULT4A1, DRC10, SPATA45, PCDH1, IGSF1, H4C8, MYLK2, STMN1, HLA-B, SLC28A2, ZNF695, MYPN, STXBP5L, SLIT1, HIF1A, HJV, COL4A2, TP53TG3C, CD3D, GAB4, TOR2A, SEMA3G, ZNF705G, ESPL1, FSTL5, KCNJ10, GBX1, SRARP, ADAMTS8, CLRN2, RTKN2, PPL, ETV2, PRF1, S100G, NRGN, ODAM, CECR2, SPPL2C, SOX13, ASF1B, CIMIP6, KY, FUT9, USP17L25, CHRNA1, KLF2, LRTM1, ZFP92, FIMP1, HS3ST4, SPATA31A7, G6PC2, PLPPR1, CAP2, H1-5, ARK2C, RFPL2, PKHD1, OTOF, APOC2, TPX2, LCN15, CACNA1S, SLC35G6, TTYH1, PRR35
Column: 41467_2018_5573_MOESM4_ESM.xlsx-DAVID_input-Unnamed_10
Caption: genes uniquely enriched in each cell type, we utilized Weighted Gene Co-Expression Network Analysis (WGCNA)**2**  Supplementary Data 2

Paper: PMC6128860 (part 5 of 7)
